Paper: PMC7846933
Source: Rummagene, which extracts columns of genes from supplementary tables. Genes are given as human symbols even where the study used another organism, and not in the table's order.

Column: main.nxml--Gene_Symbol; mmc4.xlsx-11_CN_gains-Symbol
Caption: found to be subjected to high-level CN gain in >47% of S-OC patients. See **Table 1**  Genes that showed simultaneous high-level CN gains in this study and alteration of CN and of mRNA expression in the TCGA datasetPDCD10EBAG9NUDCD1ENY2CSNK2A1TBC1D20ZCCHC3STARD3C19orf12POP4UQCRFS1
Genes (11): C19orf12, CSNK2A1, EBAG9, ENY2, NUDCD1, PDCD10, POP4, STARD3, TBC1D20, UQCRFS1, ZCCHC3

Column: mmc2.xlsx-E-OCs-Symbols
Genes (8): ATP7A, CEP350, HLA-DRB5, OR4C11, OR4C6, OR4P4, OR4S2, PGK1

Column: mmc2.xlsx-MX-OCs-Symbols
Genes (109): ABCA7, ABHD17A, ADAMTSL5, ADAT3, ADCYAP1, APC2, ARHGAP28, ARHGAP45, ARID3A, ARL4A, ATP5F1D, ATP8B3, AZU1, BCHE, BSG, BTBD2, C19orf25, C2CD4C, CBARP, CDC34, CEP192, CETN1, CFD, CIMAP1D, CIRBP, CLUL1, CNN2, COLEC12, CPNE4, CSNK1G2, DAZAP1, DLGAP1, EFNA2, ELANE, EMILIN2, ENOSF1, EPB41L3, FAM174C, FGF22, FSTL3, GAMT, GPX4, GRIN3B, GZMM, HCN2, HLA-DRB5, KISS1R, KLF16, L3MBTL4, LAMA1, LPIN2, LRRC30, MADCAM1, MBD3, MED16, METTL4, MEX3D, MIDN, MIER2, MISP, MYL12A, MYL12B, MYOM1, NDC80, NDUFS7, ONECUT3, OR4C11, OR4C6, OR4P4, OR4S2, PALM, PCSK4, PLK5, PLPP2, PLPPR3, POLR2E, POLRMT, PRSS57, PRTN3, PTBP1, PTPRM, R3HDM4, REEP6, REXO1, RNF126, RPS15, SBNO2, SCAMP4, SCIN, SHC2, SI, SLITRK3, SMCHD1, SPMAP2, STK11, TCF3, TGIF1, THOC1, TMEM106B, TMEM200C, TMEM259, TPGS1, TYMS, UQCR11, USP14, VWDE, WDR18, YES1, ZBTB14

Column: mmc2.xlsx-Mu-OCs-Symbols
Genes (6): ARL17B, BCAS1, COL4A5, HLA-DRB5, IRS4, UNKL

Column: mmc4.xlsx-TCGA-Supplementary_File_S4_List_of_305_genes_present_in_the_TCGA_dataset_showing_simultaneous_alteration_of_CN_and_mRNA_expression
Genes (304): AASDHPPT, ABHD13, ACTL6A, ACTR1A, ADSS2, AIMP2, AKAP8, ANAPC2, ANAPC5, AP1M1, AP2A2, APBA3, ARID4B, ASB6, ATAD1, ATP6V1C1, ATXN10, AZIN1, BET1L, BIN3, BIRC2, BRD4, BSDC1, BTBD10, C12orf43, C19orf12, C19orf44, C1orf174, C6orf120, C8orf58, C8orf76, C9orf78, CAMKK2, CAPZB, CARS1, CCDC25, CCDC90B, CCNH, CDK9, CEP57, CHERP, CHID1, CHMP7, CHST12, CHUK, CNOT7, COG4, COPB1, COPS7B, COX15, COX19, CRK, CSNK2A1, CTDNEP1, CTDP1, CTNS, CWC15, CWF19L1, CYRIB, DAGLB, DALRD3, DCTN6, DDA1, DDX19A, DDX19B, DEAF1, DENR, DERL1, DFFA, DHDDS, DIABLO, DLG1, DNAJB1, DNAJC11, DNAJC17, DOLPP1, DPH1, DVL2, EBAG9, EIF2AK1, EIF2AK4, EIF2B1, EIF3B, EIF3H, EIF3I, EIF4A1, ENY2, EPS15L1, ERI1, EXOSC10, EXOSC6, FAM120B, FAM32A, FAM91A1, FBXL18, FBXO45, FBXW5, FCSK, FSAF1, FXR2, GEMIN4, GET4, GGPS1, GIPC1, GLE1, GLOD4, GNB1, GNL3, GNPAT, GPATCH3, GPN2, GTF2E2, GTPBP3, HACL2, HMGCL, ICMT, IFT20, INPP5K, INTS10, INTS15, INTS9, KDELR2, KIAA2013, KPNA6, L3MBTL2, LEPROTL1, LRRC47, LZIC, MAD1L1, MAK16, MAN1B1, MAP1LC3B, MBTPS1, MCM3AP, MCPH1, MED17, MED26, METTL4, MFN2, MKRN2, MMS19, MOB2, MRPS27, MTMR14, MTMR9, MUL1, MYNN, N4BP2L2, NAP1L4, NCBP2, NDEL1, NDUFAF1, NEK8, NEURL4, NLK, NSMCE2, NUDCD1, NUP98, OVCA2, PAK2, PANK4, PDCD10, PDCD2, PEF1, PEX10, PEX14, PFKL, PHF10, PHF13, PHF20L1, PHF23, PMPCA, POLDIP2, POLL, POLR1D, POLR3D, POLR3H, POP4, PPP1R2, PPP1R8, PPP2CB, PPP2R2A, PPP2R2D, PPWD1, PRDM4, PRKCZ, PRMT2, PSMA1, PTEN, PTGES2, PTK2, PTP4A2, PWP1, PWP2, R3HCC1, RAB8A, RAC1, RAD21, RAF1, RANBP3, RBM34, RER1, REXO4, RFFL, RFT1, RIC8A, RNF10, RNF139, RNF216, RNF34, RRP1, SART3, SCAMP1, SDF2, SENP3, SENP5, SERAC1, SET, SF3B3, SIN3B, SIRT6, SLC25A22, SLC30A5, SLC35E1, SLC66A2, SMCHD1, SMYD4, SNAP23, SNRNP40, SPPL3, SRR, SRSF8, SRSF9, STARD3, STK25, SUDS3, SUN1, SUPT6H, TADA3, TAF2, TATDN1, TBC1D20, TBC1D22A, TBP, TCP1, TECR, TENT2, TFB2M, THAP3, THOC1, TIMM22, TM9SF3, TMEM135, TMEM203, TMEM250, TMEM87A, TNFAIP1, TOLLIP, TOR1A, TRIM35, TSR1, TXLNA, TYW2, UBAC1, UBE2G2, UBE2J2, UBE4B, UBR5, UCK1, UQCRFS1, URM1, USP14, USP30, USP42, UTP15, UTP23, VAMP3, VMA12, VPS33A, VPS37A, VPS53, WASHC5, WDR5, WDR53, WIPI2, WIZ, WTAP, XKR8, XPO7, XRCC6, YES1, YWHAE, YWHAZ, ZBTB48, ZCCHC17, ZCCHC3, ZCCHC8, ZDHHC16, ZER1, ZFP41, ZMYND19, ZNF333, ZNF639, ZNF706
